Gene lists read by software from the paper's tables and supplementary files (Rummagene). Names were converted to human gene symbols, whatever the organism studied; row order is not kept.

Genes (35): AGR2, AGTPBP1, ALDH1A1, ALYREF, B3GALT6, BHLHE40, CETN3, CIC, COL14A1, CPNE2, DPM1, EXOC5, FMR1, IFI16, IMP4, LMO7, MRPS25, MSH2, NF2, NFKB2, NFYA, PIP5K1A, PKDREJ, PKP3, PLEKHF2, PSIP1, RBMXL1, RIOK1, SPTBN1, SYNPO, TADA3, TOR1AIP1, TUBB2B, VPS4A, ZC3HAV1
Column: mmc1.pdf-2-Gene_names

Genes (35): CHAF1A, COPE, CSNK1G1, DDX47, DDX5, FAM32A, FIBP, FLNB, FMNL3, GALNT2, GTF2H4, GTPBP4, IGF2BP3, IMMT, LTV1, MID1, MISP, MYO10, NOSTRIN, PABPC4, PBDC1, PBX2, PDIA5, PLCB4, PLEC, PRC1, PRKDC, PTBP1, RPN2, RRP36, SYTL2, TBP, TSLIG3A, TSR1, UPF1
Column: mmc1.pdf-2-Unnamed_0

Genes (35): ACTN1, AP3B1, ATP2A1, DDX1, DDX17, DDX3X, DDX60L, EZR, FOXK1, FXR1, G3BP1, G3BP2, IGF2BP1, IQGAP1, LIG4, LZTS2, MCCC1, MOGS, MYO1B, MYO1C, MYO6, ORC2, PABPC1, PCBP1, PCCA, RBM14, RPS8, SF1, SFPQ, SLC25A10, SPTAN1, SRSF2, SVIL, TFAP2A, VRK1
Column: mmc1.pdf-2-Unnamed_1

Genes (35): ABCD3, AGAP1, ATXN2L, CLTC, CSNK2A1, DAZAP1, DHX9, EPB41L5, FLII, FOXC1, HMGA1, HNRNPUL1, ILF3, KDELR1, MINDY4, MRPS12, MYO1E, NONO, OSBPL6, POTEE, RDX, RPL13, RPL14, RPS23, RPS29, RRP12, RTCB, SEC62, SGPL1, SLC25A5, SNX18, STAU1, STON2, USP6NL, YLPM1
Column: mmc1.pdf-2-Unnamed_2

Genes (35): ABCC2, ACTN4, CSNK2A2, ESRRA, FMNL2, GFOD2, HMOX1, HNRNPA3, KPNA6, LARP4, LEMD2, LSM12, MTMR1, MTSS2, NAT10, PCCB, PES1, PLCD3, PLEKHF1, PNPLA6, PURA, RPL10, RPL26L1, RPL27A, RPS15, RPS2, RPS9, SNX33, SYNCRIP, TJP1, TRAM1, UTP14C, VANGL1, YBX1, ZFPL1
Column: mmc1.pdf-2-Unnamed_3

Genes (35): ACACA, AMOTL1, CISD2, EEFSEC, EXOC1, FN1, FXR2, GABRB3, GJA1, GNL3L, H1-3, H4C1, HNRNPA1, HNRNPK, HSP90B1, IMP3, KHDRBS1, KPNA2, LIG3, MATR3, NFAT5, NUDT21, NUFIP2, PC, PLEK2, PRMT5, RACK1, RPL17, RPL23, RPS27, RPS3, RPS4X, SIX4, SRP14, TUBB8
Column: mmc1.pdf-2-Unnamed_4

Paper: PMC11416675
